Paper: PMC4959000
Source: Rummagene, which extracts columns of genes from supplementary tables. Genes are given as human symbols even where the study used another organism, and not in the table's order.

Column: srep30133.nxml--Protein_Name
Caption: represented by different color. The high degree proteins in each module are listed in **Table 2**  The important proteins in both groups based on PPIN analysisUBCACTG1SRCACTA1ITGA2BCFL1MYH11TLN1YWHAZMSNMYH9PKM2MYL6H2AFVTAGLN2TUBB2A
Genes (16): ACTA1, ACTG1, CFL1, H2AZ2, ITGA2B, MSN, MYH11, MYH9, MYL6, PKM, SRC, TAGLN2, TLN1, TUBB2A, UBC, YWHAZ
